Source: Rummagene, which extracts columns of genes from supplementary tables. Genes are given as human symbols even where the study used another organism, and not in the table's order.

Genes (5): ID1 ZNF584 ZNF772 ZNF177 ZNF132
Column: 1647.nxml--Probe
Caption: SNPs were reported to be associated with eQTLs at a significance less than 10−5 (**Table 1**)  eQTLs reported in the literature for the 1040 missense SNPs (P < 1.0E−5)IDZNF177ZNF584ZNF772ZNF132

Genes (390): ZNF556 ZNF79 ZNF280B ZNF491 ZNF417 ZNF594 ZNF721 ZNF875 ZNF844 ZNF283 PRDM5 ZNF490 ZFP69 ZNF569 ZNF14 ZNF404 ZNF470 ZNF250 ZNF214 ZNF33A ZNF354C ZNF438 ZNF514 ZNF345 ZNF729 ZNF732 ZKSCAN2 MZF1 ZNF772 ZNF418 ZNF530 ZNF433 ZNF160 ZFP30 TSHZ1 ZNF879 ZNF235 ZNF836 ZSCAN2 ZNF443 ZNF548 ZNF674 ZNF691 ZNF419 ZNF675 ZNF334 ZFHX4 ZNF497 ZNF273 ZNF714 ZNF599 ZNF140 ZNF778 ZNF853 GZF1 ZFP28 ZNF420 ZNF878 ZNF747 ZNF585A ZNF764 ZNF614 ZNF90 ZNF302 ZNF669 ZNF585B ZNF226 ZNF285 ZNF124 ZNF83 ZNF57 ZNF678 ZNF487 ZNF697 ZNF189 ZNF257 ZBTB49 ZNF578 ZNF142 ZNF85 ZNF181 ZNF135 ZNF561 ZBTB40 ZNF329 ZNF589 ZSCAN16 ZSCAN5B ZNF425 ZNF398 ZNF488 ZNF227 ZNF827 ZNF835 ZNF37A ZSCAN30 ZNF572 ZSCAN21 ZNF557 ZNF600 ZNF445 KLF17 REPIN1 ZNF335 ZNF613 ZNF440 ZNF770 ZNF12 ZNF524 ZNF493 ZNF660 ZNF627 ZNF749 ZSCAN29 ZNF555 ZNF808 ZNF177 ZNF20 ZNF485 ZKSCAN4 ZNF521 KLF6 BNC1 ZNF500 ZNF442 ZNF347 ZNF91 INSM1 ZNF860 ZNF184 PRDM9 ZNF200 ZNF256 ZIM3 ZNF391 ZNF774 ZNF695 ZNF441 ZNF224 ZNF35 NUFIP1 ZNF383 ZFP64 ZNF264 GLI4 ADNP ZNF100 ZNF502 ZNF32 ZNF655 ZNF620 ZNF134 ZNF486 ZNF584 ZNF141 ZNF93 ZNF527 GLIS3 ZNF626 ZNF679 ZNF737 ZNF223 ZNF165 ZNF616 ZNF726 ZNF132 SALL2 GFI1B ZNF446 ZNF462 ZNF582 RLF ZNF841 ZNF717 ZNF268 ZNF611 ZFP3 ZNF766 ZNF287 ZNF311 ZNF716 ZNF136 ZNF615 ZNF233 ZBTB42 ZNF852 ZNF667 ZNF429 ZNF736 ZNF260 ZNF415 ZFP2 ZSCAN20 ZSCAN23 ZNF648 ZNF705A ZNF568 ZNF92 ZFP57 ZFP1 ZNF652 ZNF17 ZNF672 ZSCAN9 ZNF624 ZNF354A ZNF451 ZNF208 ZNF117 ZNF501 ZNF331 ZNF705G ZNF343 DZIP1L ZNF222 ZNF22 ZNF701 ZNF431 ZNF74 ZNF439 ZNF365 ZNF114 ZNF69 TRERF1 ZNF510 ZNF786 ZSCAN32 E4F1 ZNF547 ZNF670 ZNF80 ZNF573 PRDM2 ZNF71 MECOM ZNF202 ZNF225 ZNF8 ZNF155 ZNF16 TRPS1 ZNF266 ZNF496 ZNF782 ZNF480 PRDM10 GTF3A ZNF467 ZNF43 ZNF607 ZNF41 ZNF492 ZNF800 ZNF544 ZNF560 ZNF236 ZSCAN10 ZNF138 ZNF792 ZFP90 ZNF221 ZNF790 ZSCAN22 ZNF814 ZNF587 ZNF154 ZNF471 ZNF77 ZNF333 ZNF320 ZFAT ZNF479 ZFP62 ZNF623 PRDM16 ZNF768 ZNF407 ZNF540 OVOL3 ZNF473 ZNF30 ZKSCAN8 ZFP14 ZNF730 ZNF300 ZNF846 ZNF461 ZNF169 ZNF484 ZNF534 ZNF239 ZNF468 ZNF773 RREB1 ZFP69B ZNF175 ZNF727 ZNF668 ZNF554 ZNF432 GLI2 ZNF799 ZNF619 ZNF525 ZNF507 ZNF423 ZNF44 ZNF205 ZFP41 ZNF551 ZNF646 ZNF662 ZNF765 ZNF98 OVOL2 OVOL1 ZNF677 ZNF7 ZNF684 ZNF816 ZBTB39 ZNF33B ZNF546 ZNF621 ZNF229 ZNF354B ZNF671 ZNF586 ZNF366 ZSCAN5C ZNF780B ZNF763 SP6 ZNF565 ZNF563 ZNF284 ZNF583 ZNF596 ZNF618 RNF125 ZNF3 ZNF45 ZNF577 ZNF630 ZNF880 ZNF230 ZNF576 ZKSCAN7 ZNF571 ZNF101 ZNF275 ZNF708 ZNF18 ZNF700 ZNF813 WT1 ZFHX3 ZNF665 ZNF519 ZNF528 ZNF543 ZNF549 ZNF541 ZNF821 ZNF157 ZNF845 ZNF706 ZNF350 ZIM2 CTCFL ZNF107 ZKSCAN5 ZNF430 ADNP2 ZNF692 ZNF559 ZNF780A ZNF709 ZNF267 ZNF805 ZNF789 ZXDB ZNF99 ZNF254 ZNF304 ZNF597 ZNF823 ZNF263 ZNF28 ZNF785
Column: supp_g3.114.012195_TableS1.xls-Sup_Table_1-Unnamed_4
Caption: Supporting Information

Paper: PMC4169156
